Gene lists read by software from the paper's tables and supplementary files (Rummagene). Names were converted to human gene symbols, whatever the organism studied; row order is not kept.

Genes (7): CDK2, CCND1, SREBF1, PCNA, GTF3A, CCNE1, UXT
Column: animals-12-01859.nxml--Gene_Name
Caption: SYBR Green PCR Master Mix (Takara, Dalian, China). Specific primer sequences were designed as **Table 1**  Primer information for quantitative real-time PCR (qRT-PCR)Hoxa5C/EBPαC/EBPβPPARγAP2SREBP1CCNE1PCNACCND1CDK2UXT

Paper: PMC9311789
